Paper: PMC10714574
Source: Rummagene, which extracts columns of genes from supplementary tables. Genes are given as human symbols even where the study used another organism, and not in the table's order.

Column: 12864_2023_9761_MOESM3_ESM.docx-0-Gene_Name
Caption: relative intensities of these DEPs are shown in Supplementary Table S1 and Supplementary Table **S2**  Supplementary Material 3
Genes (37): A1BG, ADH7, AKR1A1, CARTPT, CCDC187, CD164, CNTN4, CRYGC, DBI, DDAH1, DPP3, EFEMP1, FAU, GALM, GLOD4, GOT1, GSR, IDS, KPRP, KRT15, MDH1, MEGF11, MLANA, MT1X, MTPN, PGRMC1, PLD3, PSMA4, RAB14, SEL1L, SOD1, SULF1, TTN, VSTM2L, WFDC1, XDH, ZNF511-PRAP1

Column: 12864_2023_9761_MOESM2_ESM.docx-0-Gene_Name
Caption: between the G2 (MAM) group and the G3 (non-MM) group were analyzed (Supplementary Figure **S1**)  Supplementary Material 2
Genes (31): AGRN, APOBEC3B, B3GNT2, C1QA, C1QC, C7, C8A, CCT2, CTSF, CTSO, ERP29, EYS, FABP1, FGA, GFAP, HLA-C, KLK11, MAN1A2, MGARP, MSLN, MXRA5, PARVA, PLD4, POFUT4, RELN, SELENOW, SERPINA3, SERPINB5, TNXB, VCL, ZNF185
